Source: Rummagene, which extracts columns of genes from supplementary tables. Genes are given as human symbols even where the study used another organism, and not in the table's order.

Genes (569): TMEM40 ARRB1 ADARB1 TNIP1 FBXL16 MAB21L3 COX10 KCTD16 SF3B3 COXFA4 HOXA1 TIPE1 MITF TTC13 SMAD4 ICMT DTX1 FLNC B4GALT5 KIAA1549 KIF13B NEURL1B HOXC6 USH2A TMEM108 CREB3L3 SCARA5 SLC1A2 GUSB DEAF1 KIF5A RBFOX2 E2F3 CTIF APOBEC3D INPP5A WIPF3 NCAM1 SLC5A3 ZXDB ZNF841 INSIG1 SCRT1 KCTD11 DHX58 FBXO31 OTUB2 ARHGAP33 RBFA DENND6A KCNA3 AKAP7 FUNDC2 CACNG2 TNRC6B PPP1R2 GJD3 MED20 RPE65 LMAN1L GDE1 CAPN9 TRARG1 STK24 PECAM1 PIGN UBC AGO4 WDR48 PXDC1 ARRDC4 CCNG2 NACC2 NCOR1 FGFRL1 PPP1CB VMP1 TFRC SUZ12 PRKCA PDE10A CNTNAP5 ST6GAL2 VPS13C ADCY5 METTL13 BAZ2B RAB31 IL17D ZNF449 ZNF148 IQSEC1 ACVR1C ATP11A MDGA1 CNRIP1 TSPAN10 RGS5 ZNF512B FBXL19 KLHDC4 ZFHX2 SLC60A1 ACTR1A ESCO2 RNF212 SCARA3 PRMT2 PRR11 ZNF805 NEUROD2 ISLR2 TSPAN31 C14orf119 TNPO3 AMER3 NSG2 GEMIN8 PMM2 MVB12B NR1D2 ARL3 SEC24B SH3BGRL AIFM3 KLHL24 MLLT1 CACNG8 SLC4A4 TSTD2 KPNA1 IP6K3 ANO2 ALPK1 EHD2 DOT1L DNAJC6 PHF19 RUNX3 INHBB NPTX1 TRIOBP KAT6B GNAT1 DLX1 MXRA7 SLC2A4RG THSD7A BMP6 CSNK1E STMN1 GOLPH3 ZMIZ2 SDF2 LYN MAPK1 BICRAL SEC14L1 IGF2 ADAMTS5 PDZD4 USF1 DCAF5 RAB27B DSG1 FAM124A POMT2 IPO5 ZNF827 NFAT5 F7 ZIC4 SLC6A1 STXBP5L DELE1 WDR7 KAT6A NSD3 ARMC1 FKBP1B WLS TNPO2 SLC6A20 CEND1 POU2F2 TECPR2 RCAN1 INO80D ABCD1 OBSCN CHST1 CELF1 FKBP9 INPP5D DIMT1 NMNAT2 SEMA5B CLIP2 PLEKHG4B KMT2A DSC3 MEF2C TOM1L2 MTMR9 MCM8 MBTD1 RMND5A RPL37A RAB7A TCEANC2 AFF2 IL16 CSF1 KIAA1143 MAF ANAPC7 MPEG1 BNC2 ASCL1 ELFN2 GNG7 NRP2 LTA VPS37D TMEM132D ANKS3 NKAIN2 CORO1C MX1 ADCY7 RAB9B EPHA2 GFRA1 POLR3A TBC1D30 CLDN1 TNS1 PDE3A PTBP1 SLC8A3 ZFPM1 FGD4 SLC6A12 CYGB PREPL SLCO3A1 CCDC68 KIAA0930 ZNF407 ANTXR1 CR1 WDR37 ZNF626 SV2B SOX15 UMPS TMEM52B TPD52L2 ZNF526 ADGRA1 MARVELD3 FANCF CHN1 PRPF38B PPM1H FAM222A EPB41L5 MID1IP1 ARHGAP35 MIGA2 PROK1 CCKBR DICER1 GPAT4 PDCD1LG2 EPB41L1 TRIB1 ATXN1 LPP LRRC58 ATP2B3 PALM2AKAP2 SLC35D4 PDAP1 SS18L1 BTK ZNF618 C3orf18 COG6 BDKRB2 C1orf21 OVOL1 MEF2A KCNK3 ONECUT2 OLIG3 TOX2 NFIC SNTB2 TIGIT CORO6 ENOX2 HDAC4 PRRG2 RAB3B GPR17 ZNF445 SLC6A6 ZFAND3 SEPTIN8 MGRN1 GRIN2A APOBEC3F ZNF516 C11orf87 WSCD1 LMX1B MYOCD SLC24A2 SLC35B4 APBA2 NUP210 NR3C2 GRM6 DRD5 USP6NL TNPO1 ANKRD24 C2CD2 ACVR1B MRM2 SPRED2 PIK3R5 MNT CCDC9B SERTM1 KCNK10 INF2 INSYN2A RAB26 CD22 ADAT3 TTC24 HIF3A SAMD4A SLC4A11 SLC38A1 PTPRO SYNGR2 PPP1R9A GNA15 CNP CACNA1A EVL MAML3 STAT6 HIVEP2 SIN3A ARHGEF17 RPL22 PPP1R3B FAM13A AGPAT2 CAMTA1 TLX3 UCP3 YWHAZ TOR1A AMMECR1 NUP50 ADAMTS6 B3GALT5 FCHSD2 NTN1 SYNPO2 KLB GPD1L PAX5 MYH11 CACNA1C SLITRK1 PANX3 PPM1F KIAA1755 DENND5B CUL3 TSPAN14 NSD2 SYK ZNF555 CHRM3 MYORG SLC25A26 BTBD9 TPMT NT5DC1 GCNT1 TFDP2 SRP19 MSANTD1 NGFR LURAP1L TPPP CORO2B BTN2A2 LAIR1 PAX6 TM4SF18 SHE TMEM35A EEIG1 ZNF155 PRLR TET2 WDFY1 SLC71A2 FOXN3 KCNQ4 TKFC SLC9A8 UPF1 GET4 RCN3 UBE2QL1 RSU1 MRPS10 SUSD4 ATG7 ANKRD13A RAP2B BDNF RAPH1 NHS KLHL31 SMG5 KY CENPN KCMF1 RIT1 SSX1 IGF2BP2 MACROH2A1 CSF2RB TMEM102 SEC14L2 FOXD2 SIN3B CLEC16A ZNF462 ITGB8 C1orf116 TYW5 UNC5A GHSR KLF12 PCYT1B MYT1L NOL12 CPLX2 LIN52 CTTN BAIAP3 BTN2A1 MEF2D MLC1 CAMK2B RRP1B LHFPL4 SIPA1L3 NAT14 TMEM204 SLC29A2 PDZD2 SLC16A14 MRPL36 LEPROTL1 ATXN10 GRK1 ABCA13 ZNF678 GIT2 LRFN1 DYRK2 SLC35G1 SMARCA4 RCAN2 HPSE2 SLCO4C1 NFIX SUPT7L RHOQ RPL30 RNF170 TRMT61A CACNA2D2 SDHD TLX1 MOCS1 PDK2 PLEKHM3 RUNX1T1 ABCC1 SYNGAP1 PSAP KIF1A SMIM12 RGMA HOXA9 CHRNB1 PPM1K HEMK2 CIAPIN1 FOXP3 NAA30 CPEB2 HAPSTR1 TP73 SLC7A11 IGLON5 HMGCS1 PTPN21 ZHX2 QKI GGNBP2 ZBTB34 SEMA6A ISCU LRRC8A CELF2 CCNL2 ZDHHC20 SAMD12 GIMAP1 PGAM5 TTC9 ELOVL6 PEX10 TSPAN17 POLR3F TREML2 OXTR NDRG4 KCNK5 POU2AF1 SORBS1 LMBR1 VAMP4 AQP4 YAF2 ANO4 ALDH5A1 RFX7 SHB CNKSR2 EFNA3 ADCY1 ERP27 WDFY2 MXD4 SHISAL2B OSBPL2 THBS2 PITHD1 CLEC2L RTL6 LDLRAD1 MID2 C19orf25 CD59
Column: Data_Sheet_1.docx-0-Gene_Symbol
Caption: 24 h and maintained under normal growth conditions. Transfection efficiency was verified by qPCR (**Supplementary Figure S1**)  Click here for additional data file

Genes (49): SRP19 STMN1 SCARA3 ZBTB34 CENPN ISCU RAB3B PGAM5 ATXN10 SDF2 PXDC1 SF3B3 PTPN21 CD59 RTL6 FCHSD2 TTC13 FGFRL1 DIMT1 B4GALT5 IGF2BP2 NFIC RPL22 AGPAT2 GDE1 FLNC TNPO1 KIAA0930 SUPT7L SLC7A11 PDAP1 CNRIP1 KAT6A RAB7A ZNF148 NAT14 CELF1 LYN WDFY2 MRPL36 COXFA4 SPRED2 RIT1 ANKRD13A CNP FUNDC2 SDHD SHB KCMF1
Column: fphys-10-00699.nxml--Gene_name
Caption: Making up the 49 altered genes were 27 repressed genes and 22 enhanced genes (**Table 1**)  Genes with significantly altered expression after extravillous trophoblast transfection with miR-210NDUFA4DIMT1CNRIP1SDHDISCUNFICGDE1SRP19ATXN10SUPT7LTTC13IGF2BP2STMN1SLC7A11FLNCSDF2CD59PXDC1RIT1TNPO1RPL22ANKRD13ACELF1CENPNRAB7AKAT6AB4GALT5NAT14SCARA3FCHSD2RAB3BCNPSF3B3FUNDC2LDOC1LAGPAT2KIAA0930SPRED2FGFRL1ZBTB34ZNF148WDFY2MRPL36PTPN21PGAM5PDAP1LYNKCMF1SHB

Paper: PMC6590495
